Paper: PMC6267077
Gene lists read by software from the paper's tables and supplementary files (Rummagene). Names were converted to human gene symbols, whatever the organism studied; row order is not kept.

Column: 13052_2018_Article_575.nxml--Node
Caption: A PPI network was visualized for the DEGs, which involved 144 nodes and **3**  The top 15 nodes in the protein-protein interaction (PPI) networkTSPOMAPK14ZAP70ICAM1CD40LGNFATC2THBS1MMP9NFKBIAGATA3HIF1ACEBPBPPARGSOCS3PLEK
Genes (15): CEBPB, TSPO, CD40LG, THBS1, SOCS3, MAPK14, ZAP70, PPARG, MMP9, ICAM1, NFKBIA, GATA3, PLEK, IRF1, HIF1A

Column: 13052_2018_Article_575.nxml--Node_1
Genes (15): PDE7A, GNA15, PLEK, CD3E, PPP3CC, CD82, SLC2A3, NFKBIA, CD40LG, ZAP70, GATA3, MAPK14, TSPO, HIF1A, LDHA

Column: 13052_2018_Article_575.nxml--Node_2
Genes (15): SOCS3, HIF1A, ZAP70, ICAM1, MAPK14, THBS1, PPARG, MMP9, TSPO, CD40LG, GATA3, NFKBIA, PLEK, CEBPB, NFATC2
